Paper: PMC12736326
Source: Rummagene, which extracts columns of genes from supplementary tables. Genes are given as human symbols even where the study used another organism, and not in the table's order.

Column: pharmaceutics-17-01549.nxml-Table_1-Genes
Genes (6): IL1B IL6 TNF CXCL8 GAPDH CCL18
